Paper: PMC13575103
Gene lists read by software from the paper's tables and supplementary files (Rummagene). Names were converted to human gene symbols, whatever the organism studied; row order is not kept.

Column: 41420_2026_3250_MOESM1_ESM.docx-0-Name
Genes (17): HSP90AA1, VEGFA, DNM1L, TJP1, TLR2, PINK1, GAPDH, MMP9, CD63, GFAP, TFAM, BAX, STAT3, MFN2, NRF1, HMGB1, SOX9
